Paper: PMC8168468
Gene lists read by software from the paper's tables and supplementary files (Rummagene). Names were converted to human gene symbols, whatever the organism studied; row order is not kept.

Column: fcell-09-656636.nxml--Gene_LncRNA
Caption: and LNC_000555. The Pearson correlations of the top 3 correlated genes are presented in **Table 3**  Summary of the top 3 correlated coexpressed genes of lncRNAsCD9NSDHLZNFX1GON4LMSRASTMN1SNX10SCAND1PRG4UBXN6
Genes (7): GAPDH, SCAND1, M6PR, QRICH1, SNX10, STMN1, MSRA

Column: fcell-09-656636.nxml--mRNA_gene_symbol
Genes (10): GON4L, PRG4, MSRA, SNX10, SCAND1, ZNFX1, CD9, UBXN6, STMN1, NSDHL
